Paper: PMC13645789
Gene lists read by software from the paper's tables and supplementary files (Rummagene). Names were converted to human gene symbols, whatever the organism studied; row order is not kept.

Column: v1.xml-Table_1-Gene
Genes (9): ACSL4, C3, CLCF1, GBP2, GPX4, IL6, PTGS2, S100A10, SLC7A11
